Paper: PMC11807308 (part 1 of 2)
Gene lists read by software from the paper's tables and supplementary files (Rummagene). Names were converted to human gene symbols, whatever the organism studied; row order is not kept.

Column: 40104_2025_1157_MOESM1_ESM.xlsx-S7-Table_S7_The_results_of_marker_genes_in_celltypes_of_goat_adipose_tissues
Genes (1456): IL17D, ARHGAP18, SYTL3, PLAC8, TPM1, SYCP2L, ABCG1, ARNT2, FBLN1, RIMS1, SH2D4A, BICD1, CACNA2D1, SLIT2, KIF23, TM4SF18, CLEC4A, PAK1, ETS1, MCTP2, FMN1, FARP1, SUSD1, COL1A2, KLHL1, VIM, FGD5, PAK5, ACER2, CBLB, SYNE2, MCF2L2, TRPM3, ARHGEF26, UNC5B, DOCK9, IKZF3, PTN, GULP1, TRMT9B, SLC2A3, MAMDC2, HS3ST5, GLI2, CAVIN2, UAP1, DGKH, B4GALT6, SH3RF2, ADAMTS20, IL33, TLE1, CRISPLD1, EXPH5, ABCD2, TOX3, KIF14, LRCH1, PCSK6, RGS4, NEDD9, RNF144B, MAST4, CDH23, KIT, KITLG, TTC7A, GSAP, VAV3, FAM135A, JADE1, ADTRP, SOX10, CDH11, LMO3, TES, ELOVL7, FASN, GHR, COL8A1, INPP4B, RASGEF1A, LSAMP, SCD5, GAS7, DPP4, FNDC1, LCA5, SYK, PTPRR, NHSL1, UACA, CDH20, BMERB1, KCNJ3, DCLK2, HLA-DRA, OAS1, SORCS3, MITF, ACACA, SLC16A2, CTDSPL, SNTG2, APP, COLEC12, PROX1, SPON1, HTR2A, GALNT17, LGALS3, LGR5, DDAH1, SIK2, F13A1, C1orf115, ADGRG5, CCL21, CLEC12A, SDK2, UCP1, CXCL12, VNN2, PIK3R3, FLT1, LTBP2, WWTR1, BNC2, WWC1, PCOLCE2, PTGS2, VEPH1, ITGA9, PRKCB, RHOJ, HIF3A, FAP, GEN1, LGMN, PDE4B, DDR2, FGF7, PPFIBP1, NOSTRIN, GNG2, SLC44A5, SFRP1, ESAM, EPSTI1, MX1, ADAMTS18, SLA, IL7, PARVB, MAPRE2, NDRG1, FGF2, GRK3, APOD, LAMA2, GRIP2, GNAO1, CDK1, LY86, MPPED2, LIMS2, DUSP16, MEF2C, THBS1, ST8SIA4, TIPE3, CCN1, COBLL1, CD247, MOSPD2, ADAMTS6, CHST11, LPXN, SETBP1, WIPF3, CPE, NRP1, ANTXR1, DIO1, HPSE, EZR, DTL, INPP5D, ITGA6, GATA2, KIF20B, ZNF521, ABCC8, EEIG2, LRRC7, DENND4A, ETV1, GATA6, ARRB1, PLXNC1, COL28A1, SOX18, CDH18, CDH19, TMEM71, CD53, TBC1D8, ARHGAP27, TEK, HSPA5, RAMP2, TRAF5, LRFN5, ITGA4, PLBD1, MAN1A1, SGO1, BDNF, IGSF10, LURAP1L, PSTPIP1, EPB41L3, TARS3, PHACTR1, GYS2, GXYLT2, DIAPH3, CDH7, NEURL1B, TPM4, CACNA1D, GLIPR1, PTPRM, MDFIC, DHRS3, ACTB, GAB3, LHFPL2, NFATC1, SEMA3C, ANOS1, CACNA1C, NAV2, KNL1, DISC1, NCKAP5, MSMO1, RASGEF1B, PRTG, CFTR, CDK6, ADAMTS16, EPHA4, ARHGAP6, GRIN3A, LGI1, HS3ST2, FNBP1, KLHL4, KIF11, SH3PXD2A, BACH2, TMEM108, TXK, STK17B, ADAMTS3, PLAGL1, RNF150, EDA2R, EBF4, DMXL2, CCDC152, AHNAK, NTF3, S100A4, PLXNA2, BNC1, ELAPOR2, ICOS, SVEP1, ANLN, ILDR2, MKX, CA4, LZTS1, RGS7BP, THSD7A, HTR7, OSBPL10, ENG, CCDC85A, NDST3, DPYSL3, PPP1R16B, DTNA, SMAD6, CGNL1, KCNQ5, REDIC1, PARM1, GLI3, RAB31, DRC11, COL4A4, NR6A1, SAMD12, SVIL, ARHGEF9, FNBP1L, CTNND2, DEUP1, ID3, NR4A3, DACH1, HUNK, PTPRD, NCALD, TDRD10, TBX5, PTPN22, FOXP2, PLCE1, KLHL3, DGKB, CDH1, SLC39A8, TRABD2B, PFKFB1, SCARA5, MGP, OSBPL3, SIDT1, EBF3, GPAM, CCSER1, ISM1, ID4, NLRP3, HS3ST3A1, ZNF185, CLEC4D, RAI14, NEDD4, KCNMA1, MYO3A, COBL, ZNF385D, NTRK3, CYLC1, IL12RB2, FSTL4, SLC4A7, NIPAL2, FAM124A, MYO5C, IL1R1, ATP8A2, RBFOX1, CYP4B1, RAB8B, NCAPG2, PRDM1, RGS1, HTRA1, CLEC1A, EGFL7, ADGRL3, ELOVL6, MAP1A, FN1, IL1RAP, RNF144A, ERC2, ASTN1, LEF1, FOS, GRIA1, JAZF1, CLIC4, EDNRA, ERCC6L, PDE4D, GRIK3, CHRM3, ANO1, DSP, LRRC49, NAIP, AOAH, NHS, ITGB4, GALNT14, PLXDC2, TMEM144, PLPPR5, GLS, SH3GL2, IGFBP5, MYO1E, ZDHHC14, KANK3, ADD3, TRPC6, ADAMTSL3, SPARCL1, CD40, HSD17B12, ADAM19, CCN2, PHACTR3, ASXL3, RUNDC3B, TMEFF2, PLEKHG5, RBPJ, IKZF1, ITGA8, AGMO, TIMP3, TLR2, ELK3, SH2D1B, MS4A7, FUT8, CA10, FYB1, PDGFC, PDLIM3, RUNX2, TNFAIP8, RALGPS2, FSTL1, CHI3L1, MSR1, ABCA1, TIMP2, CCDC3, PEPD, MIS18BP1, MCTP1, PPP3CA, RCSD1, EPHB2, RABGAP1L, SUSD4, COLGALT2, PPP5C, NRROS, TGM2, AMPH, KCNT2, CDH2, PTPRO, PDE7B, SNTB2, PI16, AKAP1, PPARGC1A, AR, FAM111B, PAWR, HHLA2, KLHL32, DYSF, OLFM2, GRM7, TIAM2, JPH2, UNC5D, MX2, TSPAN5, ATP10A, MMP16, GASK1B, ADGRL2, HCN4, FAM20A, GATA3, PRLR, CCBE1, FGD6, CEP72, PAPPA, ADAMTS17, CDH5, PRICKLE2, AOC1, ANKRD33B, WT1, VIPR2, SLC20A2, SEMA3D, SRGN, BRCA2, ST6GALNAC5, TNFRSF19, FRMD4A, KANK4, NRIP2, TNFSF10, CSF1R, NCAPG, GPR158, BAMBI, LRRK2, CEP126, ITGAL, GPC3, CD4, ZNF710, KCNK1, MEOX1, PFKFB2, MYB, CMYA5, PRTFDC1, GEM, POSTN, ZBTB46, ITPRID2, PRKCQ, IL1RAPL2, PRDM6, DNAJC6, TNFRSF11A, FAM13C, KLF12, KLHL29, CHN1, PLSCR4, PALD1, SAMHD1, SOBP, LEP, RNF125, FABP4, BCL2, RASSF2, GPR176, LMX1A, CADPS2, SLC37A2, SEMA3E, BMP5, TMEM26, SGMS2, RASGEF1C, LIPC, EVA1C, CIT, RSPO3, C4BPA, ZNF385B, WWP1, RP1, AFAP1, TTC28, RASSF5, ADGRG6, LPIN1, RNF217, GLCCI1, DKK2, GFRA2, ADGRF5, CENPF, ANKRD44, ALDH1A2, SMURF2, ART3, CTNNA3, ANKH, AK4, BRIP1, TUBA1B, MECOM, IL12RB1, PLK2, TMEM44, MCUB, DAAM2, HECW2, VCAN, NOX4, MSN, ACSS2, FRY, AJAP1, SHANK3, CPA6, MXI1, GCSAML, WNT2, ARFGEF3, TFEC, P2RX7, KALRN, COL24A1, SLC35F3, CPXM2, RAVER2, ME3, DAB2, EYA4, MYOCD, PRAG1, RETREG1, PLOD2, FILIP1, LRRC36, ANO3, RIMS2, WHRN, MAPK4, OCA2, ACLY, EVPL, MAP2, MRC2, HMCN1, ATP8A1, GUCY1A1, HEY2, COL26A1, SOX6, ST3GAL5, SPHKAP, RELN, SLC22A15, CNKSR2, RORA, ARID5B, CTNNAL1, SLITRK6, SYT17, NKD1, TBXAS1, MEOX2, ITGB8, GRIK2, ERG, NID1, NRP2, ADAMTS1, VWF, HCK, CDK8, IRAG1, SNAP25, EFNB2, REL, RGS5, IGF2BP2, PARP8, FRMD4B, FTH1, TMCC3, ZBTB7C, THSD1, ADGRV1, NR2F2, SNX30, CPM, CCDC80, EDA, FAM78B, HGF, ALOX5, ADAM23, MEI4, EFCAB6, CPQ, CALCRL, EPHA6, ARAP3, KCNN3, BASP1, C1QC, SH3PXD2B, ROR2, LBP, KLHL14, PTPRB, PLSCR1, TENM4, KLF7, FHOD3, UGCG, PRR16, OTOGL, COL1A1, CA12, RASGRP1, PGM5, NTNG1, ADCY5, SGIP1, AFAP1L1, RNF180, TBC1D1, THBS2, EMCN, EPS8, HORMAD2, RIPOR3, MCOLN2, GFRA1, KIAA1671, CA13, ASPN, SCARB1, SMAD7, CENPE, PPM1L, COL5A2, IL1A, GRAP2, EDIL3, TC2N, HERC6, IGF2BP3, ANGPTL1, TMEM132B, PRIMA1, KANK1, NCAM2, MID1, MYBL1, TSC22D3, TMEM154, PECAM1, SH3TC2, ZNF831, EXOC6, CYYR1, MFAP5, SLIT3, ASTN2, PLAUR, PAMR1, RPL37, PCK1, CRACDL, PCDH9, CCDC158, DLK1, PLXDC1, FRAS1, PRKCH, TSHR, PIK3AP1, IL18R1, PARP14, GALNT16, AFAP1L2, RASEF, FHIP1A, MOB3B, DUSP4, SLC35F1, SLC4A4, ST3GAL1, SEMA4D, PLEKHA7, PTPRE, OGN, PDZD2, AXL, TNFRSF11B, TSHZ3, TMEM163, EPB41L4A, ANKRD55, TNFRSF21, MIPOL1, DLGAP5, ARAP2, CFD, TBC1D9, PDE7A, EMILIN2, ARHGAP44, PLA2G4A, FERMT1, GALNT15, ADM, UGDH, DAPK2, CST3, DOCK8, KRT19, FYN, ANK1, MCC, SORCS1, NRK, KLF4, KCNH8, KLF2, TFPI, ALDH1A1, UST, PTPN14, LPCAT2, ITGBL1, ESYT3, EFEMP1, ART4, PAPPA2, HHIP, FRMD3, MRTFB, ABHD5, NCF2, CACNA2D3, MGAT4C, ATRNL1, PRDM5, ATP8B4, TESC, TFPI2, JAKMIP1, ITGA1, TANC1, ABLIM3, MET, SHROOM3, NRCAM, TDRD9, BMP6, TCF4, CMTM8, MAGI2, JPH1, PDE3B, SAMD9, LCP1, HECTD2, TGFBR2, EPHB1, GFPT2, OVCH1, BTK, SORBS2, AKAP6, ANGPT2, FOSB, HAS1, EDNRB, LTBP1, NFATC2, SHTN1, ATP2B1, ADAMTS14, SEMA5A, NTN4, GPM6B, STXBP5L, TCF7L1, ABCA6, C1QTNF7, EEPD1, MEDAG, SAMD5, ASIC2, SAMD4A, CREB5, BMP2K, PLEK, BLNK, SLC38A4, ESR1, LCK, RAMP1, PDE1C, VGLL3, SLC1A1, TNFRSF1B, RGS16, HTRA3, OTULINL, CAMK4, MERTK, FILIP1L, KIF5C, TSPAN12, TMEM164, TTK, GFOD1, RARRES1, BMAL2, C8orf48, PTPRK, MYCT1, ADAMTS12, NPNT, VEGFC, RAB38, DEPDC1, PSD3, CRIM1, CD44, ARHGAP20, CD84, RAB3C, SLC9A7, MGAT4A, HK3, GRB14, PALMD, SEMA5B, TOX, PALLD, ZNF366, PRR5L, CLIC5, PCDH17, MAP1B, ADAM12, CLEC3B, TMEFF1, LRRN4, TGFBI, MACC1, FAM171A1, STOX2, LDB3, LUM, ANK2, ADCY2, SLC39A14, FGF10, IPCEF1, GABRA2, STUM, EMP1, DGAT2, ARHGAP42, SYT9, NR5A2, HDGFL3, NBEA, SPECC1, ST8SIA1, CREB3L2, NOTCH3, OSBPL6, SCD, PKHD1, C3, SEMA6A, MEGF10, NUAK1, FBLN5, ARG2, KLF5, ACSL1, IQGAP2, DEPP1, VEGFD, RAB39A, EPHA3, CNTN4, ADRA1A, NXPH2, MREG, KIF18A, XYLT1, RASSF9, EXT1, RAB27B, SFRP2, MTSS1, TNC, UBASH3B, SMAD1, PROM1, MLLT3, TRPS1, EDN1, ITIH5, KIF2A, MINAR2, PELI2, SEC14L1, AKAP12, ITPR1, IGF1R, RBM47, CDON, EPAS1, ARSJ, FBN2, CLCN5, CD109, KCND2, MME, ITGA2, PLPPR1, CDCA2, CYP7B1, CEP128, KIF21A, VAV1, ARHGAP28, CSGALNACT1, LDLR, RUNX1T1, ADRA1B, ENAH, MYO10, ALOX15, MGLL, SLC7A8, ADAMTS9, NPL, ACVR1C, ACKR4, PTPRZ1, MAP2K6, ITGA11, ADAMTS2, ABLIM1, ABCG2, CACNB2, RNF213, LNX1, ADCY8, ADAMTS19, PDK4, KLHL11, PTCHD4, SV2B, CABLES1, OLFML2B, CD86, RAP1GAP2, RGL1, RHPN2, NR4A1, TMOD1, RAPGEF5, MBNL1, PLCL1, MDGA2, HEY1, ABTB2, EYA2, WNK2, MEST, PTPRC, EPHA7, PRDM16, LRRK1, BTNL9, TMEM117, ITGAM, CIITA, SLC22A23, SEMA3A, SYBU, SLC9A9, PKHD1L1, RORB, DIPK2B, EZH2, ACTG1, FAT4, KIF4A, CD9, UNC5C, SNCA, PTPRQ, SLC22A3, BICC1, FGF12, BCAR3, GPAT3, SMC4, ENOX1, MT1HL1, ARRDC3, PLCB4, TRHDE, INSIG1, BMP2, SULF1, CELSR1, BCAT1, NTN1, TMTC2, BCL11B, KCND3, KIF26B, SLC1A3, ATP6V0D2, LYN, PDE10A, COL6A6, CNTN1, HMGCLL1, RNF175, SYNPO2, ITGAD, SPARC, PID1, STK38L, RND3, RAPGEF4, DGKG, KCNAB1, RPL32, ABTB3, F8, SCN7A, KNTC1, CTTNBP2, PRRX1, SLC8A3, CRYBG3, ZFP36L1, KDR, PPP2R2B, TSC22D1, PTPN13, BANK1, RFX2, PRKG1, SLAMF1, C8orf34, BLM, SLC38A1, OLR1, DST, RGS18, SLC7A2, LAMA3, LBH, NME8, ARK2C, AFF1, LRRC8C, CELF2, MMRN1, LRIG3, LOXL2, DCN, TM4SF1, LMO2, PKNOX2, LYPD6, PALM2AKAP2, OSMR, TGFBR3, CYFIP2, DCLK1, AKT3, IL18, BLK, RERG, ACSM1, KIAA1217, STXBP6, MYO1B, RUNX3, KIF2C, PPARGC1B, ASPM, GNA14, APBA1, CYP27A1, GRK5, CD6, LMO7, TRPC3, MYO1D, PFKFB3, LVRN, GRIK4, IGFBP7, ATP13A3, CADM2, RCAN2, FLT4, MYO5A, C1QA, UBASH3A, RASAL2, SNTB1, DNM3, SASH1, SESN3, STON2, MATN2, TIAM1, TGFB2, HMCN2, TNS3, ADAMTS5, P3H2, COL25A1, ADAMTSL1, KIRREL1, STAC, PLCG2, C1QB, MRC1, EGFLAM, ALCAM, TNFSF15, DKK3, NMNAT3, KCNIP4, HDX, TOP2A, TXNDC16, CDK15, ADGRL4, TNFAIP6, SDK1, PDGFD, VSIG4, ANGPT1, PPM1H, TJP1, DENND2B, FLI1, COL12A1, STAT4, HPGDS, SYCP1, DLG2, PCLO, SCEL, PLD1, FNIP2, ADGRE5, CDC42BPA, MEGF6, ZEB2, IGSF11, RASSF3, BAALC, SGCD, MYLIP, TMTC1, DLGAP1, PTGIS, GPR156, GASK1A, UPK1B, SYNDIG1, PGR, ZDBF2, PIK3C2G, FBN1, MYH11, TSHZ2, RASGRP3, THSD4, IL33R, C11orf65, ZNRF2, PREX2, PRKD1, ADIPOQ, SYN2, OPRD1, MAF, PHLDB2, STS, ME1, XKR4, PNOC, SGK1, NCEH1, LAMC2, EPHA5, MMS22L, RUNX1, LYVE1, TLL1, ACTN2, PRKAR2B, ELMO1, CYP26B1, PLCXD3, PRG4, CLMP, DOCK4, ELOVL5, PDE3A, CDH13, LCP2, MYRIP, COL6A3, ZEB1, FRK, TOX2, COL11A1, KHDRBS3, AOX1, TENM3, DPP10, CYTIP, KCNH5, RASGRF2, TANC2, ARHGEF28, ROR1, DOK6, THEMIS, SCML4, CD163, OPCML, GNAQ, BMP7, CHL1, PREX1, ENPP1, TRPC4, FST, PDGFRA, DTX1, BOC, BMP4, CTSC, PAG1, MARCHF3, CAV1, ROBO2, CHST15, SBSPON, PIP5K1B, SLCO2A1, MXRA5, NES, HMMR, LPAR1, APBB2, SCN3A, CYBB, SLCO2B1, VOPP1, ACTA2, ALDH1A3, CERS6, PLA2R1, SH3GL3, APBB1IP, ST6GAL1, ITK, ARHGAP24, CLEC4G, GPM6A, ADGRB3, CKAP2, LIPA, JAM2, SNED1, NIBAN1, ATAD2, ARHGAP25, NOVA1, NOTCH4, KSR1, MBOAT1, C5AR1, CDH6, UHRF1, ANXA1, ABCC9, DISP1, KRT8, GLDN, ITPKB, ZNF536, ADAMTS4, CAMK1D, PKP4, NTM, DPT, GABBR2, FIGN, PLEKHG1, SPP1, ARHGAP31, COL14A1, B4GALT5, NCKAP1L, SDC2, LPL, MED12L, GALNT7, TIMD4, RGS6, PTGER3, RYR2, MICAL2, CENPU, DPYSL2, KYNU, NPAS3, ENTPD1, VNN1, PI15, GALNT1, ACSL4, DOCK10, TMEM132C, MTUS2, MEIS2, EHD4, ZDHHC21, DENND2C, AFF3, PCSK5, SLC12A2, TIPARP, SHANK2, KCNK9, HDAC9, RBM20, PLAT, GALNT18, ADGRD1, IGF1, MPPED1, NEO1, GPR137C, DOCK5, CADM1, ACACB, BMX, IKZF2, ROBO4, MYOF, LIN7A, STC1, SLC16A9, LMNB1, LMCD1, CLEC5A, ANK3, PLPP1, CSF1, SIPA1L2, PHF21B, ECT2, HTR4, SLC44A3, LRRC1, NUP210, SNCAIP, FCHSD2, PARD6G

Column: 40104_2025_1157_MOESM1_ESM.xlsx-S11-Table_S11_The_results_of_overlapping_marker_genes_with_the_highest_5_expression_levels_of_thermogenic_adipocytes_in_goat_human_and_mouse
Genes (524): ZNF652, ZNF148, PPP1R3B, MTOR, AKAP13, GBE1, UBE2K, PYGL, NCOR1, NRP2, MLXIPL, ANKH, RBM25, BRWD1, CHP1, TCF12, PRKN, MICAL3, CNNM2, TMEM45B, ACO2, USP34, NR3C1, PNPLA3, MEGF9, TRPM7, BABAM2, PRKAR2B, PDE4D, RNF152, PARM1, CDK13, SORL1, PIK3R1, SIPA1L1, DNMT3A, SNRK, CHPT1, BCL6, VPS13D, NR6A1, ACSS2, NFIB, FARS2, PLCB1, PPP3CA, STIM1, LRBA, CAMK1D, HYCC2, ABLIM1, PDZD2, ATXN7L1, MPC1, RMDN1, PARD3B, UBR5, KMT2E, MTUS1, NKTR, CGNL1, MGLL, ITPK1, NIPBL, GHR, SLC1A5, ATG10, MAPK14, MBTD1, FUT8, NSD3, SLC22A23, ECPAS, PAPOLA, CHD2, MLLT10, CABLES1, STOX2, GUCD1, GNAQ, MARK2, PPP2R5A, CHST11, DLG1, SLC16A10, FAM13A, UCP1, NTRK3, SLC25A42, TRIP12, DGAT2, TRAPPC9, SLC25A51, SHTN1, LUZP1, CCNL2, FASN, MPP7, MYCBP2, SLC36A2, CREBBP, ADRA1A, PRKAG2, ASPG, LGR6, PAN3, PITPNC1, BCAS3, ETFA, SNRNP70, CUX1, KIF16B, RBMS1, PDE7B, ANKRD17, ATXN1, PSME4, BAZ2B, DYM, AGPAT2, RBM39, ACACA, N4BP2L2, NEGR1, ACADM, SNX10, SCD, ADD3, DNAAF9, CDK12, NCOA7, DPYD, ELOVL6, VPS13A, TGFBR3, JMJD1C, MAP4K4, MARK3, ANKS1A, DDHD2, CNOT4, EPAS1, PLIN1, SRRM2, ZCCHC7, YWHAG, FABP4, PTPRD, GPCPD1, OPTN, GTF2IRD1, NSD1, CLUH, UBN2, CCNL1, DLC1, STAG1, DAG1, STAU2, VGLL4, SFXN5, CDK8, ACSL1, TMED5, HIPK2, VWA8, EHD4, POR, RBPMS, RREB1, MAP2K5, GPAM, RBM5, VTI1A, SFPQ, ATP2A2, IL15RA, CHCHD3, FBXO11, GPI, TSPAN18, CPQ, ZFAND6, LRIG2, CBLB, PUM1, SEPTIN9, WWOX, MEF2D, CLYBL, CD36, PPARG, ETV6, SMYD3, TOM1L2, OSBPL9, LPIN1, KIAA0232, FOXO1, ACSL5, UTRN, HUWE1, TNRC6B, NFYC, ACOX1, AGL, CHD9, PEAK1, ZFAND3, ARL15, EFNA5, FOXN3, TKT, UBE2E2, ZNF407, RBM47, RSRP1, SMG6, ACSS3, ACOT11, TRAK1, ANKHD1, RBM6, EPB41, TTC28, KMT2C, HNRNPH3, DDX5, LRRC8D, PLIN2, CHD4, KNG1, NRG4, SETBP1, IMMP2L, GYS1, SIK3, PALD1, MKLN1, CMSS1, PALMD, RGS7, TENM4, THRSP, EXOC4, LIPE, ITPR2, ARHGAP26, ACLY, EXOC6B, SOX6, PARD3, PCK1, SOX5, TNRC6A, EHMT1, NCOA2, SLMAP, TMCC1, CYB5B, SSH2, ATOSA, AMBRA1, ACADL, RNF150, SLC25A19, PHF21A, DPF3, PEX14, EGLN1, FNIP1, GNAS, MME, UBE4B, GK3, ACYP2, ATRNL1, SGCD, WAPL, EBF1, CTNNA1, FHIT, HADHA, GPD2, TNRC6C, TGFBR2, HACD2, ANK2, SUPT3H, MBD5, ADIPOR2, AKAP1, HECTD1, CDK17, LARGE1, RALGAPA2, SUCLA2, MPC2, ZKSCAN3, SPOP, BKGD, SMG1, EPB41L2, NDUFS4, EBF3, AGMO, SETD5, ARIH1, ADAM12, PDE8A, STRN3, CNST, HEG1, NTRK2, RALGAPA1, MBNL2, ABCD3, PPARA, ITPR1, ARHGAP24, AP3S1, NCOA1, PPARGC1B, SON, LUC7L2, GPD1, DLAT, CDKAL1, THRB, ADK, BIRC6, MACF1, PKN1, USP33, RORA, RAB10, SPTBN1, ME3, PDK4, LCOR, PLCB4, FNBP1, PTPRG, TRIM2, INSR, TACC1, R3HDM1, PHLPP1, QKI, PGD, DENND1A, BCKDHB, LNPEP, MEIS2, MAST4, PPARGC1A, NHSL2, TMEM131L, APLP2, SIK2, HSD17B12, PNISR, GRK3, KANSL1L, RTN3, ASH1L, PTPRM, ACVR1C, HK2, CELF1, UBE2H, NEDD4L, COMT, MTSS1, MAPT, LARP1B, RB1, ARFGEF2, HIVEP2, PTPN4, NRP1, NEDD4, OGDH, LAMA4, CAMK2D, ANKEF1, TMEM135, PC, NF1, TSPAN12, TNS1, PANK1, ENO1, SLC4A4, DIAPH2, KIF1B, ARHGEF12, FAM193A, OXR1, PRKCE, SLC25A20, SH2B2, KANK1, SPAG9, EXT1, ZNRF1, ZHX2, ATAD2B, HERC1, MPRIP, PAFAH1B1, RBFOX2, PCCA, RANBP9, SNTB1, DNAJB6, ARID1B, ADCY9, TMEM245, ARB2A, LPGAT1, RERE, ZBTB20, TXLNG, TBC1D4, ARHGAP5, NR3C2, XRCC6, HADHB, PDGFD, ATXN2, ESRRG, CELF2, PFKFB3, KANSL1, JARID2, CIDEA, AHCYL2, ATP1A2, LDLRAD4, PRP4K, KCNK3, KDM2A, SH3KBP1, DEPTOR, ZEB1, EDA, GLUL, VEGFA, NFIA, MED13L, DDX17, BTBD9, CPED1, CAPRIN1, CLPX, PIM1, GOLGA4, SORBS1, PPP1R12B, DLST, AHCYL1, PPIP5K1, PKM, LPL, VPS13B, COQ8A, DCAF6, CPEB3, TCF7L2, UTY, MGMT, GSK3B, RPS6KA5, RAPGEF2, LRMDA, EBF2, PDE3B, ME1, LONP2, ANKRD28, RIC8B, ZEB2, DCUN1D3, GBF1, CYTH1, TEAD1, CES1, WNK1, TBC1D5, MAP3K5, LPP, AKAP7, FAF1, ELOVL5, PRKD1, ESR1, FTO, PREX2, MED12L, FRY, MBNL1, AFG1L, ERBB4, ZFR, ZFHX4, NAV2, SLC24A3, FBXL20, ACACB, GPHN, CDH2, MSI2, FXR1, GPATCH8, FBXL17, PRDM16, SMOC1, KCMF1, ANKRD11, ZFHX3, YTHDF3, AACS, MEF2A

Column: 40104_2025_1157_MOESM1_ESM.xlsx-S11-Unnamed_1
Genes (469): GIGYF2, SLC16A7, U2SURP, ACIN1, NTNG1, PSPC1, SENP6, BDP1, PDZD2, SLC1A3, GNG2, GPATCH8, BBX, CHCHD3, ARGLU1, RFC1, ARHGAP20, KIF1B, ITSN1, CORO2B, SRSF5, MPP1, PPIG, ZNF148, NIPBL, SRSF11, ELOVL5, TNFAIP8, PPP3CA, PTPRM, ARIH1, NEK1, NR3C1, UBE3A, ANO6, JADE1, UVRAG, GPAT3, OSBPL3, DGAT2, HIF3A, SF3B1, MNAT1, LRP6, PDLIM5, FASN, PPARG, FKBP5, ITFG1, GOLGA4, AR, ALMS1, MAPKAP1, PCDH7, COL5A2, DPYD, BAG3, RPTOR, KIF21A, ADK, UBR5, THRB, LPIN1, SIK2, RBBP6, SAT1, KMT2C, MITF, TFPI, ZCCHC2, SCP2, HSPB8, OGT, ARB2A, KLB, NTRK2, CAT, JMJD1C, SON, KAT6B, ABCA1, VAV3, ASH1L, ACO1, PLA2R1, MAPK8, DIP2C, PNN, KDM4C, PICALM, ZNF462, LPL, COL15A1, ACER3, USP25, MT-ND4, ADAMTS17, ME1, ANTXR2, FTO, FNDC3B, GLCE, HSP90AA1, KIF7, ABCD2, ZFAND3, ADIPOQ, PLIN1, TMTC2, NTN1, IGF1, ACACB, ZMYM4, GLB1, GPAM, ANKRD33B, DCAF6, RBPMS, FNIP1, SLC20A2, NT5C2, PPP2R5A, TRIO, PAXBP1, LIPE, SLC24A3, VTI1A, SLC22A3, PDE3B, PRKAR2B, NOP56, HSPH1, ABHD5, LUC7L3, BCL2, FOXN3, PRRC2C, STARD13, FBXO11, MTUS2, ERC1, GOSR1, TACC1, NEDD4L, AKAP9, RBM6, RNF150, PIK3CB, VCL, ADM, PRKN, RCSD1, HSD17B12, KANSL1, EGFR, TECR, DENND1A, TDRD3, EPB41L4A, GALNT10, UBE2H, PTGER3, PTPRS, BCAS3, ITPR2, SLMAP, TMEM131, DLC1, SPAG9, CPNE8, RRAS2, TUT7, FNBP4, COL5A3, AOPEP, ROCK1, CDK13, ACTN4, REV3L, USP8, ATL2, DNAJC1, ATF7IP, RBMS1, GPAT4, APP, FBXO24, MED13L, CHD7, SOX5, MPZL1, ST3GAL3, GSK3B, LDLRAD3, TSC22D3, RERE, TRPM7, PPARGC1B, LPP, PIP4K2A, TNS1, FIGN, RHOBTB3, PLPP1, TLE4, ATOSA, BPTF, ASPH, WDR33, TET1, SBF2, LAMA4, PHF14, ARHGAP10, THRAP3, NSRP1, RBMS3, ANGPT1, LEP, ETV6, ATXN2, TTPA, QKI, FMNL2, VPS13D, CENPU, SIK3, SAFB, FAM78B, TNFRSF21, DDX17, SPTBN1, MKLN1, TBC1D5, SLC39A10, NAV3, RBM26, KANK1, SFPQ, ZNF644, UCP1, ACSL1, PRKAG2, ATG7, ZSWIM6, KMT2E, MLLT10, FGF2, PABPN1, ACSF2, ACOX3, TTC17, CPED1, MBNL2, ATXN7L1, ARHGAP5, TMEM120A, RBFOX2, ABCA10, ADRA1A, HNRNPU, ATRX, MMP16, LIMCH1, CEP112, AGAP1, WNK1, MSRB3, CPEB4, PPP1R12A, CCDC80, ADAMTS16, CMYA5, FBXL17, ARHGAP21, PDS5A, ALDOA, MBNL1, ABHD2, KIF16B, SLTM, PNPLA2, FERMT2, ZFC3H1, SLC44A5, MPDZ, TAX1BP1, HLCS, PIK3R1, GBE1, PCDH9, PARD3, JAK2, SLC4A4, TRABD2B, NKTR, NADK, ZNF407, TEAD1, BCKDHB, PITPNC1, PCSK5, RPRD2, TNRC6A, PNISR, HIPK2, COL4A2, MED13, CNTLN, PHF3, DDX5, EEPD1, FAH, RAPGEF2, ULK4, CTIF, INSR, NDUFAF5, SYNE1, PCOLCE, ISM1, SCPEP1, MYCBP2, MT-ND1, MEF2A, ACVR1C, HIPK3, LARGE1, HERC4, TMEM132C, PPARGC1A, USP34, TMEM131L, SORBS1, DLG1, BNC2, ECPAS, DPF3, SENP7, ARID2, FLNB, CERT1, ATRN, TRPS1, SRRM1, ARHGEF12, FAF1, PRKG1, GYS2, ACACA, SRPK2, DECR1, EHBP1, HNRNPA2B1, USP24, TFDP2, STAU2, NSMCE2, P4HA1, ZDHHC2, PCF11, PLEKHA5, PDE8A, MCC, SAFB2, TKT, CCDC88A, SKAP2, ADGRL2, FOXO1, MARK1, SRRM2, GRIN3A, ANKRD17, COL4A1, ACSM1, MGLL, SLC2A13, PARVA, GPHN, FABP4, HACD2, APC, PDE1A, DHRS3, ELOVL6, KTN1, ZC3H13, MGA, HERC2, CD36, CA12, ATAD2B, GPM6B, SOX6, TRIP11, ADIPOR2, VWA8, BCL6, NCOA2, ZNF609, CPEB2, NEMF, MAN1A2, PPP5C, EBF2, SGCD, SND1, AUH, ZBTB16, IL17RC, LRRC69, EPB41L3, DOCK1, NFIB, HACL1, AFG2A, ACADL, ESR1, CCDC91, GCC2, PCCA, TUT4, CDKAL1, PRP4K, CRPPA, GRB10, TTC3, ZNF423, UTRN, RNF130, ENOX1, SSBP2, PPM1L, SPEN, SYNPO2, ZCCHC7, EPB41, PFKFB1, ZEB2, LARP1, NSD1, QTMAN, GHR, CACHD1, DDHD1, CHD9, UBE2K, ADAMTS20, FER, PFKFB3, RESF1, DOCK11, TCF12, RIC8B, NFIA, ABCA9, MT-ND3, PPP2R3A, PSD3, TENM4, KANSL1L, LAMC1, CUX1, MACF1, ACSS2, MT-ND2, GLCCI1, FXR1
